Paper: PMC5583651
Source: Rummagene, which extracts columns of genes from supplementary tables. Genes are given as human symbols even where the study used another organism, and not in the table's order.

Column: fsoa-03-221.nxml-Table_1-Gene
Caption: for the three housekeeper genes and 0.33 CT units for the eight target genes (**Table 1**)  Performance characteristics for target and housekeeper genesTarget genesAZGP1BIRC5DHCR7IL6STMGPRBBP8STC2UBE2CMedianHousekeeper genesCALM2OAZ1RPL37A
Genes (11): AZGP1 BIRC5 CALM2 DHCR7 IL6ST MGP OAZ1 RBBP8 RPL37A STC2 UBE2C
